Gene lists read by software from the paper's tables and supplementary files (Rummagene). Names were converted to human gene symbols, whatever the organism studied; row order is not kept.

Genes (5): MLC1 FUT1 TEAD1 C4B SLC7A4
Column: main.nxml-Table_3-Linguistic_Terms; mmc1.docx-0-A1; mmc1.docx-0-A2; mmc1.docx-0-A3; mmc1.docx-0-A4; and 23 more

Genes (22): KRT3 KRT19 KRT18 KRT23 KRT26 KRT16 KRT15 KRT7 KRT4 KRT24 KRT5 KRT34 KRT17 KRT25 KRT9 KRT32 KRT14 KRT27 KRT1 KRT20 KRT31 KRT10
Column: mmc1.docx-0-K_A

Paper: PMC11471218
